Paper: PMC7791544
Source: Rummagene, which extracts columns of genes from supplementary tables. Genes are given as human symbols even where the study used another organism, and not in the table's order.

Column: bsr-41-bsr20202907.nxml--Genes
Caption: and the prognostic model, as well as involved IRGs, were analyzed. As shown in **Table 1**  Relationship between the expressions of the IRGs and the clinicopathological factors in MBHDGFCSKPNOCS100A13RORBFPR1ICAM2Risk-Score
Genes (7): CSK, FPR1, HDGF, ICAM2, PNOC, RORB, S100A13
